Paper: PMC10610449
Source: Rummagene, which extracts columns of genes from supplementary tables. Genes are given as human symbols even where the study used another organism, and not in the table's order.

Column: pharmaceutics-15-02442.nxml--Target
Caption: of drug. Figure 1 shows the timeline sequence of targeting protein drug development, and **Table 2**  Examples of uses of PROTAC-based TPD technologyHSF1Bcl-xLWee1SOS1ARERIKZF1/3BRD4EML-ALKFKBP12BRD9BRD7BRD4ERK1/2
Genes (7): AR, BRD4, BRD7, BRD9, FKBP1A, HSF1, SOS1
